Source: Rummagene, which extracts columns of genes from supplementary tables. Genes are given as human symbols even where the study used another organism, and not in the table's order.

Genes (17): ABCC9, CACNA2D1, CALM1, CASQ2, DSC2, DSG2, DSP, GJA5, HCN4, JUP, KCND3, LMNA, PKP2, RYR2, TBX5, TRDN, TRPM4
Column: 12872_2019_1282_MOESM1_ESM.docx-0-KCNJ8
Caption: Additional file 1: Supplementary Methods. Table S1. Genes for target screening

Genes (15): ACTC1, ACTN2, ANKRD1, CSRP3, DES, JPH2, MYBPC3, MYL2, MYL3, MYOZ2, TCAP, TNNI3, TPM1, TTN, VCL
Column: 12872_2019_1282_MOESM1_ESM.docx-0-MYH7
Caption: Additional file 1: Supplementary Methods. Table S1. Genes for target screening

Genes (16): BAG3, CRYAB, DMD, DTNA, EMD, FHL2, FKTN, GAA, GLA, LAMP2, MYPN, NEXN, PLN, PRKAG2, TGFB3, TMEM43
Column: 12872_2019_1282_MOESM1_ESM.docx-0-LDB3
Caption: Additional file 1: Supplementary Methods. Table S1. Genes for target screening

Paper: PMC6918565
